Paper: PMC11389290
Gene lists read by software from the paper's tables and supplementary files (Rummagene). Names were converted to human gene symbols, whatever the organism studied; row order is not kept.

Column: 40246_2024_Article_667.nxml-Table_3-Gene_name
Genes (12): BARD1, BRCA1, PTEN, CHEK2, TP53, BRIP1, PALB2, BRCA2, RAD51D, ATM, RAD51C, CDH1
